Paper: PMC10359415 (part 1 of 3)
Gene lists read by software from the paper's tables and supplementary files (Rummagene). Names were converted to human gene symbols, whatever the organism studied; row order is not kept.

Column: 41467_2023_Article_39958.pdf-3-Unnamed_0
Genes (5): C2, C3, C4A, C5, C6

Column: 41467_2023_39958_MOESM6_ESM.xlsx-Supplementary_3-Sup_Fig_3a
Genes (6): C2, C3, C4A, C5, C6, C7

Column: 41467_2023_39958_MOESM4_ESM.xlsx-Supplementary_Data_3-Unnamed_2
Caption: clinical research and therapy follows the criteria published by the International Society for Cellular Therapy**1**  Supplementary Data 1–13
Genes (38): ABL1, ACSS2, ACTA1, ALKBH1, ARID5A, ARL4A, ATF4, BCL2L11, BGLAP, BTG1, CDC7, CDKN2A, CPT1A, CTCF, CTNNB1, DDIT3, DNA2, GATA3, IDO1, KDM2A, KIF4A, MTF2, OSR2, PHF8, PIK3R3, PKMYT1, POU5F1, PSMB1, PSMD11, RAMP2, RBL1, TLL1, TOM1L1, TP53BP1, TRIM13, TSPY10, VCAN, YAP1

Column: 41467_2023_39958_MOESM4_ESM.xlsx-Supplementary_Data_3-Unnamed_3
Caption: clinical research and therapy follows the criteria published by the International Society for Cellular Therapy**1**  Supplementary Data 1–13
Genes (37): ADAMTS7, APEX1, ATF6, ATM, BTK, CCNB1, CDC45, CDS1, COL2A1, COL9A2, CPT1C, CTDSP2, CTNNB1, CXCL1, EIF2S1, GCK, GDNF, GRB2, HERPUD1, HGF, HIP1, KDM4B, KDM6B, KIF4B, N4BP2L2, ORC1, PHF19, POLE4, POSTN, PSMD12, SERPINE1, SMAD4, SMC4, SOX2, STUB1, TNNI2, UHRF2

Column: 41467_2023_39958_MOESM4_ESM.xlsx-Supplementary_Data_3-Unnamed_4
Caption: clinical research and therapy follows the criteria published by the International Society for Cellular Therapy**1**  Supplementary Data 1–13
Genes (36): ACADS, AKAP8, APTX, ATR, CCNB2, CDC45, CDKN2B, CEBPA, CHAF1A, COL23A1, DNAJB4, DNMT1, FSTL1, GADD45B, HIPK1, HSPA5, KDM4C, KDM6A, KPNA7, LIF, LOX, MRC2, MYL1, NAP1L2, NFKBIB, NME6, OSR1, OSR2, PARN, PGK2, POLE3, PPP1R15A, PREB, RACGAP1, UBE4B, VAX1

Column: 41467_2023_39958_MOESM4_ESM.xlsx-Supplementary_Data_3-Unnamed_5
Caption: clinical research and therapy follows the criteria published by the International Society for Cellular Therapy**1**  Supplementary Data 1–13
Genes (40): ALDH1B1, ASF1A, CDC6, CDKN1B, CEBPB, CHEK1, CITED1, CTNNB1, CYP1B1, DBF4, ERRFI1, EXOSC4, HSPA5, LAMA3, LRP1, LRPAP1, LRRK2, MAP10, MAP2K6, MARCHF6, MBOAT2, MBTPS2, PDIA6, PGK1, PHF1, PHF8, PIH1D1, PIP5K1C, PRIM1, PRMT1, PSMC4, PSMD13, SMC4, STAG1, TGFB1, TNNC1, TOB1, UHRF1, UTY, WEE1

Column: 41467_2023_39958_MOESM4_ESM.xlsx-Supplementary_Data_3-Unnamed_6
Caption: clinical research and therapy follows the criteria published by the International Society for Cellular Therapy**1**  Supplementary Data 1–13
Genes (38): ACADSB, AKAP8, ALYREF, ANAPC1, ATM, AURKC, CCND1, CDK1, CEBPD, CHEK2, COL11A1, CXCL1, E2F1, ERLIN1, EZH2, H3-3B, HELLS, HOXA11, HSP90B1, HYOU1, IGFBP1, KATNB1, KDF1, KDM7A, LAMC2, MAPK9, PAX2, PDGFA, PDHB, PIWIL2, PRIM2, PSMA4, PSMB11, RAD50, RIOX1, SMAD7, STC1, TNNC2

Column: 41467_2023_39958_MOESM4_ESM.xlsx-Supplementary_Data_3-Unnamed_7
Caption: clinical research and therapy follows the criteria published by the International Society for Cellular Therapy**1**  Supplementary Data 1–13
Genes (38): ACADL, AGR2, AKT1, ATP23, AURKB, CDK6, COL11A1, CREBBP, CTNNA1, CXCL6, CXCL8, G3BP1, HOXC11, HSPB1, KDM8, LPL, MYH3, NDC80, OGT, OSR1, PDGFB, PDHA1, POLA1, POLD4, PSMA1, RRAS, SH2B2, SPHK2, STAG1, STAT1, SUZ12, TBCD, TP53, USP19, USP7, VAMP3, WFS1, XBP1

Column: 41467_2023_39958_MOESM4_ESM.xlsx-Supplementary_Data_3-Unnamed_8
Caption: clinical research and therapy follows the criteria published by the International Society for Cellular Therapy**1**  Supplementary Data 1–13
Genes (35): AKAP8, ALDH2, ASNS, ATR, CDKN1A, CDKN1C, COL17A1, COMP, CTNNB1, CXCL8, CYBA, EED, EXOSC9, HYAL1, IRF1, KDM7A, KIF23, LRRC17, MAD2L2, MAPK1, MDM2, MYL11, PDGFRL, PDHA2, PPARGC1A, PSMD4, RBL2, RFC4, RHOB, SEC61B, SMARCB1, VCL, VEGFA, WNT9B, XBP1

Column: 41467_2023_39958_MOESM4_ESM.xlsx-Supplementary_Data_3-Unnamed_9
Caption: clinical research and therapy follows the criteria published by the International Society for Cellular Therapy**1**  Supplementary Data 1–13
Genes (34): ABL1, ACADM, ADIRF, ATF2, ATF3, ATRX, BRCA1, CALR, CCL2, CCNE1, CDKN2A, CX3CR1, FILIP1L, HSPA5, KATNB1, KDM2B, KLF6, OS9, P4HA2, PAX8, PDGFRB, PF4, PGM2, PHF19, PLCG1, POMP, RFC5, SEC61A1, SHOX2, TACC3, TCIRG1, TNNT3, YIF1A, ZNF703

Column: 41467_2023_39958_MOESM4_ESM.xlsx-Supplementary_Data_3-Unnamed_10
Caption: clinical research and therapy follows the criteria published by the International Society for Cellular Therapy**1**  Supplementary Data 1–13
Genes (31): ACE, ANP32B, ATF3, ATF4, ATXN3, BMP4, COL5A3, CYP4A11, ERLIN2, FBXO5, FERMT2, JAM3, MAPK14, MBTPS1, NPM2, NRG1, PDIA5, PIBF1, PSMD6, PTPN1, RB1, RIOX2, RPA1, SEC61A2, SMC1B, THBD, TNFAIP6, TNNT2, TPI1, TRIB3, YAP1

Column: 41467_2023_39958_MOESM4_ESM.xlsx-Supplementary_Data_3-Unnamed_11
Caption: clinical research and therapy follows the criteria published by the International Society for Cellular Therapy**1**  Supplementary Data 1–13
Genes (32): ACAT2, ACSS1, BLM, BMP7, CASQ2, CCDC85B, CENPA, COL4A4, COPS5, DCT, DLG5, EXOSC1, FGFR1, GADD45G, GSK3B, HMGA1, KDM4A, NCK1, NDC80, NFKBIA, POLA1, PSMD7, PSME4, PTPN2, RAB31, RBL1, RFLNA, RNF139, SMC2, SRM, SYNCRIP, TFDP2

Column: 41467_2023_39958_MOESM4_ESM.xlsx-Supplementary_Data_3-Unnamed_12
Caption: clinical research and therapy follows the criteria published by the International Society for Cellular Therapy**1**  Supplementary Data 1–13
Genes (29): ACADVL, ACTC1, ATM, BRCA1, CCN2, CEBPA, CENPC, COL19A1, CXCL9, DRD2, EXOSC5, FBP1, HDAC1, HMGA2, ITGB5, KDELR3, MAN1B1, MAP2K3, NFE2L2, NOG, PCF11, PRMT5, PSMA5, PTPN12, RBL2, RPA3, SMC2, TNFRSF21, WIF1

Column: 41467_2023_39958_MOESM4_ESM.xlsx-Supplementary_Data_3-Unnamed_13
Caption: clinical research and therapy follows the criteria published by the International Society for Cellular Therapy**1**  Supplementary Data 1–13
Genes (28): ACAT1, ADH1B, AGO3, ASNS, ATR, BRCA2, CCND2, CDKN1A, CTNNB1, CXCL10, DUSP10, FBXO17, FICD, FOXO1, FOXP1, MAD2L2, MYOM1, PCNA, PLOD1, POLD3, PSMC5, PSMD8, PXDC1, SEMA4D, SPAG5, SRC, TMEM33, VIM

Column: 41467_2023_39958_MOESM4_ESM.xlsx-Supplementary_Data_3-Unnamed_14
Caption: clinical research and therapy follows the criteria published by the International Society for Cellular Therapy**1**  Supplementary Data 1–13
Genes (29): ACAA2, ANAPC7, ARFGAP1, BTG2, CCNA1, CENPC, CENPE, CHADL, COL16A1, COL5A2, CXCL11, FBLN1, FOXO3, HIP1R, HK2, IGFBP4, KLHDC3, MYBBP1A, MYL4, OSBPL11, PSMA4, PSME1, PTPN1, RAC1, REST, RNASEH2B, SDC4, TACC3, UBE2J2

Column: 41467_2023_39958_MOESM4_ESM.xlsx-Supplementary_Data_3-Unnamed_15
Caption: clinical research and therapy follows the criteria published by the International Society for Cellular Therapy**1**  Supplementary Data 1–13
Genes (29): ADAMTS2, ADD1, ADH1C, C1QTNF3, CCNO, CENPF, CTCF, E2F5, ECM1, FBXO27, FOXG1, HADH, IL10, ITGAV, MMP1, MYBPH, MYC, MYOCD, PIBF1, PSMA3, PTEN, PTPN2, RBL2, RIPK1, RPA2, SNAP23, SRF, TWIST2, WFS1

Column: 41467_2023_39958_MOESM4_ESM.xlsx-Supplementary_Data_3-Unnamed_16
Caption: clinical research and therapy follows the criteria published by the International Society for Cellular Therapy**1**  Supplementary Data 1–13
Genes (28): AKT1S1, ANAPC5, CCL2, CDKN2D, CETN2, CLIC1, CTCF, EXT1, HADHB, HK1, HLA-G, KDM1A, LRG1, MYH7, P3H2, PAF1, PCNA, PSMA2, PSMD5, RAB5B, RBBP4, SERPINA5, SMC2, SRPRB, TOR1A, TPM3, TPP1, TSC1

Column: 41467_2023_39958_MOESM4_ESM.xlsx-Supplementary_Data_3-Unnamed_17
Caption: clinical research and therapy follows the criteria published by the International Society for Cellular Therapy**1**  Supplementary Data 1–13
Genes (28): ACTR2, BOK, CDC25A, CEBPG, CENPC, CLTC, DAB2IP, DNAJB9, EXT2, HADHA, HK3, ICAM1, ITGA6, JDP2, KCNJ8, MYH8, OTP, PHF5A, POLQ, PSMD8, PSMF1, RBL1, RPA4, S100A11, STAG3, STT3B, TSC2, USP2

Column: 41467_2023_39958_MOESM4_ESM.xlsx-Supplementary_Data_3-Unnamed_18
Caption: clinical research and therapy follows the criteria published by the International Society for Cellular Therapy**1**  Supplementary Data 1–13
Genes (28): ACTN2, ADH4, APP, ASPM, CD274, CDT1, CIB1, COL9A3, CYP4A22, DCTN1, DNAJC18, EGR1, FGF9, GADD45G, GUK1, IFNG, MYC, NCF4, NCK2, PRKAR2A, RNASEH1, RUVBL2, SOX11, SP7, STAG2, TSPYL2, TTC8, USP16

Column: 41467_2023_39958_MOESM4_ESM.xlsx-Supplementary_Data_3-Unnamed_19
Caption: clinical research and therapy follows the criteria published by the International Society for Cellular Therapy**1**  Supplementary Data 1–13
Genes (28): ADH7, ANKRD1, ASCC3, CDC14B, CDKN2B, CMKLR1, CSNK1D, DDX11, DNAI3, FASLG, FGFR3, GJA1, JAG1, MAP2K3, NFYA, PGAM2, PPP1R15B, PSMC6, PSME4, PTTG2, RNASEH2C, SPAG5, THAP11, TK1, TLL2, TNNI1, UBXN4, YWHAB

Column: 41467_2023_39958_MOESM4_ESM.xlsx-Supplementary_Data_3-Unnamed_20
Caption: clinical research and therapy follows the criteria published by the International Society for Cellular Therapy**1**  Supplementary Data 1–13
Genes (27): ADH5, ADH6, BTG2, CALR, CCL5, CENPE, CHSY1, COL3A1, CRYAB, CSNK1E, DISC1, EIF2AK3, ERN1, FAF2, GADD45B, HRAS, MAP1LC3B, MAPK14, MCM4, MMP9, NEK6, PSMA3, PSME3, SMC1A, TAF8, TENT4A, ZEB1

Column: 41467_2023_39958_MOESM4_ESM.xlsx-Supplementary_Data_3-Unnamed_21
Caption: clinical research and therapy follows the criteria published by the International Society for Cellular Therapy**1**  Supplementary Data 1–13
Genes (26): ACSL6, ATF2, CCN1, CDC14A, CENPF, CHD1, COL20A1, CTNNB1, CXCL14, CXCL3, DDB1, ECPAS, EXTL1, GADD45G, GLI3, HERPUD1, KHSRP, KIF2C, PDK1, PGAM1, POLE2, PSMB10, PSMC1, SGCG, SLC39A14, SPP1

Column: 41467_2023_39958_MOESM4_ESM.xlsx-Supplementary_Data_3-Unnamed_22
Caption: clinical research and therapy follows the criteria published by the International Society for Cellular Therapy**1**  Supplementary Data 1–13
Genes (25): ADH1A, ADH1B, CHD2, CREBL2, CXCL5, CYP24A1, DDB2, DNAJC3, DUSP1, EXTL2, GADD45A, HIF1A, HRC, IRF5, MCM3, NRP1, PCOLCE, PIKFYVE, PSMB5, PSMB9, SDF2L1, SKP1, STAG2, TENT4A, TSKU

Column: 41467_2023_39958_MOESM4_ESM.xlsx-Supplementary_Data_3-Unnamed_23
Caption: clinical research and therapy follows the criteria published by the International Society for Cellular Therapy**1**  Supplementary Data 1–13
Genes (25): ADH1C, ALDOC, AMELX, CHD3, CITED2, CXCL2, DDX5, ERCC1, ERFE, EXOSC2, EXTL3, HMGB2, MAPK14, MCM6, OLR1, PLOD3, PSMA6, PSMD2, PTTG2, SFN, SVIP, TBK1, TGFB2, TNNT1, ZWINT

Column: 41467_2023_39958_MOESM4_ESM.xlsx-Supplementary_Data_3-Unnamed_24
Caption: clinical research and therapy follows the criteria published by the International Society for Cellular Therapy**1**  Supplementary Data 1–13
Genes (25): ACTR3, ADH4, ALDH7A1, BBC3, CCL7, CDCA5, CHD4, COL1A1, DES, DHX9, ERCC2, FBXO2, GLI3, HIPK3, HNRNPU, HTATIP2, MCM5, NEK6, NOP14, PDGFA, PSMD3, PSME2, SEC31A, TGFB1, TMEM120B

Column: 41467_2023_39958_MOESM4_ESM.xlsx-Supplementary_Data_3-Unnamed_25
Caption: clinical research and therapy follows the criteria published by the International Society for Cellular Therapy**1**  Supplementary Data 1–13
Genes (25): ADIG, ATF6, ATXN1L, CDKN2D, DDIT3, E2F1, ECHS1, ERCC3, FBXO6, GADD45A, GFPT1, GPLD1, HSPH1, KIF2C, LDHAL6B, MYOZ1, P3H3, PHB2, POLA2, PSMA7, PSMC6, PTGES3, PTK2, TMEM64, TREX1

Column: 41467_2023_39958_MOESM4_ESM.xlsx-Supplementary_Data_3-Unnamed_26
Caption: clinical research and therapy follows the criteria published by the International Society for Cellular Therapy**1**  Supplementary Data 1–13
Genes (25): ADH5, ADRB1, AMFR, ANXA6, CDCA5, COL12A1, DDIT4, DLX5, ERCC4, ESCO1, HYOU1, IGFBP3, IRF8, LTBP3, MCM7, MYD88, PKLR, PSMD1, PSMD10, PTGES2, RCC1, RYR1, SERP1, SLCO2A1, STAG1

Column: 41467_2023_39958_MOESM4_ESM.xlsx-Supplementary_Data_3-Unnamed_27
Caption: clinical research and therapy follows the criteria published by the International Society for Cellular Therapy**1**  Supplementary Data 1–13
Genes (24): ADRB2, ALDH9A1, COL9A1, CSRP3, ERCC5, ERLEC1, GSK3A, HOXA11, ITPR2, JAG1, KLF9, LDHAL6A, LGALS1, NDRG1, NME2, OIP5, PGLYRP1, PLK1, POLD1, PSMC4, PSMD7, RMI2, RRP9, TENT4A

Column: 41467_2023_39958_MOESM4_ESM.xlsx-Supplementary_Data_3-Unnamed_28
Caption: clinical research and therapy follows the criteria published by the International Society for Cellular Therapy**1**  Supplementary Data 1–13
Genes (23): ADAM12, ADRB3, ALDH3A2, ARID3A, CHMP4B, ENO1, EPHA2, ERCC6, HDGF, HELQ, IHH, ISG15, LGALS9, LOX, NOP56, POLD2, PSMB3, RBX1, RNF175, SQSTM1, STX4, UBE2C, VAV2

Column: 41467_2023_39958_MOESM4_ESM.xlsx-Supplementary_Data_3-Unnamed_29
Caption: clinical research and therapy follows the criteria published by the International Society for Cellular Therapy**1**  Supplementary Data 1–13
Genes (22): ACSL5, ATP2A1, CHEK1, COL7A1, CXXC1, DIS3L2, ERCC8, HMOX1, IKBKB, NDN, NFKBIZ, PKM, PSMC5, RANBP3L, RFLNB, RNASEH2A, RPS6KA1, S100A4, SPRED2, STAG2, USP25, ZFPM1

Column: 41467_2023_39958_MOESM4_ESM.xlsx-Supplementary_Data_3-Unnamed_30
Caption: clinical research and therapy follows the criteria published by the International Society for Cellular Therapy**1**  Supplementary Data 1–13
Genes (23): ADH1A, AKT1, CKM, DDIT3, EXO1, HES5, HSPA5, IGFBP1, IGFBP2, KIF18B, LOXL3, MSX1, PDE4B, PFKP, POLE, POMT2, PSMA2, PSMD14, PTPN11, SPRED3, TGFB3, TOP1MT, ZWINT

Column: 41467_2023_39958_MOESM4_ESM.xlsx-Supplementary_Data_3-Unnamed_31
Caption: clinical research and therapy follows the criteria published by the International Society for Cellular Therapy**1**  Supplementary Data 1–13
Genes (22): ACADVL, BBS12, BPGM, CHEK2, CNOT4, EHHADH, EP300, FANCA, FBL, MAPKAP1, MCM4, MUSTN1, P3H1, PHF13, PSMB2, RAP1B, RBL2, RFC1, SEC61B, SVIL, UBQLN2, VTN

Column: 41467_2023_39958_MOESM4_ESM.xlsx-Supplementary_Data_3-Unnamed_32
Caption: clinical research and therapy follows the criteria published by the International Society for Cellular Therapy**1**  Supplementary Data 1–13
Genes (24): CDCA5, CTNNB1, DCP2, EPCAM, ESRRA, FANCC, GCDH, GDF6, H3C14, LMNA, MYOM2, ORC6, P4HA1, PCK2, PLA2R1, PLCB1, PSMD3, PSME1, RFC3, SERPINE1, TIMP1, TMEM64, TSPYL5, UBQLN1

Column: 41467_2023_39958_MOESM4_ESM.xlsx-Supplementary_Data_3-Unnamed_33
Caption: clinical research and therapy follows the criteria published by the International Society for Cellular Therapy**1**  Supplementary Data 1–13
Genes (24): ALDH7A1, APOH, CCND1, CLTB, COL10A1, DIO2, DNAJB2, DNAJB9, FANCG, FASN, H2BC26, HORMAD2, MYL6B, PCK1, PDIA6, PHB2, PSMC3, PSMD11, RAF1, RFC2, SNX19, SPRED3, SRSF5, TAFA1

Column: 41467_2023_39958_MOESM4_ESM.xlsx-Supplementary_Data_3-Unnamed_34
Caption: clinical research and therapy follows the criteria published by the International Society for Cellular Therapy**1**  Supplementary Data 1–13
Genes (23): ACOX3, ALDH1B1, ATP6V0D1, CAMK4, COL21A1, E2F1, FBN2, FEN1, GET3, HSPA5, IRF7, KITLG, LTBP3, MAD1L1, MCM2, MISP, PML, PRG2, PSMB5, PSMD9, SGO2, TPM2, TPPP3

Column: 41467_2023_39958_MOESM4_ESM.xlsx-Supplementary_Data_3-Unnamed_35
Caption: clinical research and therapy follows the criteria published by the International Society for Cellular Therapy**1**  Supplementary Data 1–13
Genes (24): ACSL1, ALDH2, CCSAP, CITED1, EGR2, FEN1, GADD45A, IGFBP7, JAG2, LOXL1, M1AP, MCM3, MYL2, PLAGL1, PREB, PSME2, RPTOR, SGO1, SMAD3, SULT1A4, TAPBP, UBAC2, UCMA, WAC

Column: 41467_2023_39958_MOESM4_ESM.xlsx-Supplementary_Data_3-Unnamed_36
Caption: clinical research and therapy follows the criteria published by the International Society for Cellular Therapy**1**  Supplementary Data 1–13
Genes (24): ACAA1, ALDH3A1, BFAR, CFL1, CHMP4B, CKMT2, COLGALT1, ESCO2, F3, FLCN, GADD45G, H1-8, HSPE1, LIG1, LNPEP, LUM, MCM6, NCCRP1, NF1, PSMB4, RPL26, SCUBE3, SEC31A, SMAD7

Column: 41467_2023_39958_MOESM4_ESM.xlsx-Supplementary_Data_3-Unnamed_37
Caption: clinical research and therapy follows the criteria published by the International Society for Cellular Therapy**1**  Supplementary Data 1–13
Genes (24): AKR1A1, ARID5A, BANF2, BIN1, CDK4, CPT2, CXCL6, DDX11, DIS3L2, DNAJB11, DNAJB9, FGF9, GOSR2, GTF2H1, IGFBP6, MAF, MCM5, NF2, PSMD14, PXDN, SEM1, SOX4, SSBP1, ZBTB7C

Column: 41467_2023_39958_MOESM4_ESM.xlsx-Supplementary_Data_3-Unnamed_38
Caption: clinical research and therapy follows the criteria published by the International Society for Cellular Therapy**1**  Supplementary Data 1–13
Genes (22): AKT1, ATXN3, CCNL1, CD207, COL5A1, CPT1B, DUSP1, FBP2, FGFR2, GTF2H4, MATN1, MYH1, NOTCH1, PARP1, PARP16, PSMC1, SERP1, SESN2, TNFAIP3, TRAF2, UBXN2B, YWHAB

Column: 41467_2023_39958_MOESM4_ESM.xlsx-Supplementary_Data_3-Unnamed_39
Caption: clinical research and therapy follows the criteria published by the International Society for Cellular Therapy**1**  Supplementary Data 1–13
Genes (22): ACOX1, AKT2, BTG2, CCNA2, DCN, ENO3, FEN1, FKBP14, GNGT1, HMGB1, ITGB4, MDK, NCF2, NFE2L2, NFYB, OVOL1, PFKM, PSMB7, RRAS2, SPTY2D1, TOM1L2, TP53

Column: 41467_2023_39958_MOESM4_ESM.xlsx-Supplementary_Data_3-Unnamed_40
Caption: clinical research and therapy follows the criteria published by the International Society for Cellular Therapy**1**  Supplementary Data 1–13
Genes (21): CDAN1, DUSP8, ECI2, FABP4, FLII, IGFBP5, KIF18B, LOXL2, MAPK15, MCM7, MEF2C, NHP2, PAX6, PFKL, PHLDA3, PRKN, PSMC2, SNRNP200, UBE2N, VAMP8, WIPI1

Column: 41467_2023_39958_MOESM4_ESM.xlsx-Supplementary_Data_3-Unnamed_41
Caption: clinical research and therapy follows the criteria published by the International Society for Cellular Therapy**1**  Supplementary Data 1–13
Genes (21): ADCY2, BUB1, COL4A2, DCTN1, DERL2, ECI1, FABP3, FOS, FXYD1, HBS1L, HMGB2, LDHC, MEF2D, PDCD2, PDS5B, PHF13, PSMB6, PSMF1, TMEM33, ZHX3, ZMAT3

Column: 41467_2023_39958_MOESM4_ESM.xlsx-Supplementary_Data_3-Unnamed_42
Caption: clinical research and therapy follows the criteria published by the International Society for Cellular Therapy**1**  Supplementary Data 1–13
Genes (22): ACSL3, ADGRF5, ALDH1A3, CDKN1B, CHEK1, CTSL, GAPDH, H2BW1, HSP90AA1, HUS1, MSX2, PPP2R5B, PSMB2, PSMB8, SATB2, SGO1, SIRT6, SLC7A5, TOB1, TPM3, UBXN1, WAPL

Column: 41467_2023_39958_MOESM4_ESM.xlsx-Supplementary_Data_3-Unnamed_43
Caption: clinical research and therapy follows the criteria published by the International Society for Cellular Therapy**1**  Supplementary Data 1–13
Genes (22): ACSL4, ARFGAP1, CTSV, DAXX, DMD, DNAJC13, ENO3, ID3, IER3, IGHMBP2, NFIB, PIM1, POGZ, PSMA6, RAC1, RNFT1, SEM1, SPICE1, SSR1, VAV3, VSTM2A, WEE2

Column: 41467_2023_39958_MOESM4_ESM.xlsx-Supplementary_Data_3-Unnamed_44
Caption: clinical research and therapy follows the criteria published by the International Society for Cellular Therapy**1**  Supplementary Data 1–13
Genes (21): AK1, CCN3, DAPK3, EDEM1, ENO2, FGF6, HFM1, IGFBP3, ITPKC, KAT5, MCM2, MMP7, MYDGF, NAPEPLD, PSMA1, PSMA7, SMC5, SOX18, STAT1, UBE2J1, UFL1

Column: 41467_2023_39958_MOESM4_ESM.xlsx-Supplementary_Data_3-Unnamed_45
Caption: clinical research and therapy follows the criteria published by the International Society for Cellular Therapy**1**  Supplementary Data 1–13
Genes (21): CDC14C, CHRNB1, DDB1, DNAJC3, DRAM1, ECSIT, EDC4, FERMT1, FGF10, GTPBP4, IFNG, JKAMP, LIG1, LITAF, MMP20, NPPC, PGAM4, PSMB1, PSME3, PTTG1, RRS1

Column: 41467_2023_39958_MOESM4_ESM.xlsx-Supplementary_Data_3-Unnamed_46
Caption: clinical research and therapy follows the criteria published by the International Society for Cellular Therapy**1**  Supplementary Data 1–13
Genes (20): ADH7, CDC27, CLEC5A, DDB2, DMRT1, EIF2AK2, EIF2AK3, GET4, IGSF3, LIG3, MMP13, NPR2, NUPR1, PDS5A, PSMA8, PTPN1, RALB, SEC61G, SPEG, TRIM32

Column: 41467_2023_39958_MOESM4_ESM.xlsx-Supplementary_Data_3-Unnamed_47
Caption: clinical research and therapy follows the criteria published by the International Society for Cellular Therapy**1**  Supplementary Data 1–13
Genes (20): ADH6, ALPL, ARF1, BAK1, CDC25B, CHST11, CTSL, DDX1, DNAJC10, DRD3, FHL1, FOXO1, HINT1, LIG4, LOXL4, MTHFD2, NCAPD3, NOP58, PTN, THBS1

Column: 41467_2023_39958_MOESM4_ESM.xlsx-Supplementary_Data_3-Unnamed_48
Caption: clinical research and therapy follows the criteria published by the International Society for Cellular Therapy**1**  Supplementary Data 1–13
Genes (20): ACTN3, ADAMTS14, BAX, CD36, CDC25C, DDX3X, DUSP1, GABBR1, IFI16, LDHB, MAU2, MKNK1, MLH1, PER1, PLCB1, PTPRC, SGTB, SRPRA, VDR, ZNF219

Column: 41467_2023_39958_MOESM4_ESM.xlsx-Supplementary_Data_3-Unnamed_49
Caption: clinical research and therapy follows the criteria published by the International Society for Cellular Therapy**1**  Supplementary Data 1–13
Genes (20): ALDH1A3, CDC25A, CDK1, COL2A1, DNAJB12, DQX1, EDN1, ING1, MEX3C, MMS19, NCAPH, NOLC1, NPNT, OVOL2, RASSF1, SIRT1, SRPRB, TCAP, TLR4, ZNF365

Column: 41467_2023_39958_MOESM4_ESM.xlsx-Supplementary_Data_3-Unnamed_50
Caption: clinical research and therapy follows the criteria published by the International Society for Cellular Therapy**1**  Supplementary Data 1–13
Genes (20): ALDH3B1, AUP1, BAMBI, CDC6, CDKN1C, COL6A1, CX3CL1, CYTL1, DHX9, EDN3, ERN1, MNAT1, MYLK, NUP62, PSMB7, PTEN, RXRA, SKIL, TSPYL2, ZFPM2

Column: 41467_2023_39958_MOESM4_ESM.xlsx-Supplementary_Data_3-Unnamed_51
Caption: clinical research and therapy follows the criteria published by the International Society for Cellular Therapy**1**  Supplementary Data 1–13
Genes (20): ALDH3B2, ALOX5, ANKZF1, ARHGDIA, CDC20, COL6A2, CTSV, DDX11, EGF, FKBP14, KIF4A, MPG, MYL3, NOCT, OPTN, POR, PTPN14, SHC1, SRSF7, ZNF335

Column: 41467_2023_39958_MOESM4_ESM.xlsx-Supplementary_Data_3-Unnamed_52
Caption: clinical research and therapy follows the criteria published by the International Society for Cellular Therapy**1**  Supplementary Data 1–13
Genes (20): ALDH9A1, ASF1A, BPNT2, BUB3, CDC26, COL8A1, DFFB, DMRTA2, FRZB, GRK2, HLA-F, KLHDC8B, MRE11, MXD4, PYGM, RGL2, RNF121, SRPRA, TRA2A, ZBTB17

Column: 41467_2023_39958_MOESM4_ESM.xlsx-Supplementary_Data_3-Unnamed_53
Caption: clinical research and therapy follows the criteria published by the International Society for Cellular Therapy**1**  Supplementary Data 1–13
Genes (20): ALDH3A2, CREG1, DHX36, EPS8, FGF17, FNDC5, HMOX1, LDB3, MSH2, NIPBL, RSL1D1, SERPINH1, SMPD3, SOX17, SSR1, TLR2, WIPI1, YOD1, YWHAZ, ZC3H12A

Column: 41467_2023_39958_MOESM4_ESM.xlsx-Supplementary_Data_3-Unnamed_54
Caption: clinical research and therapy follows the criteria published by the International Society for Cellular Therapy**1**  Supplementary Data 1–13
Genes (20): ANAPC15, CCND2, CDH13, COX6A2, DDIT3, DNA2, EREG, FBXO5, GALM, IER5, ITGAV, MSH3, NOCT, NPLOC4, P4HA3, SHH, SOD1, SOX6, SULT1A3, YIF1A

Column: 41467_2023_39958_MOESM4_ESM.xlsx-Supplementary_Data_3-Unnamed_55
Caption: clinical research and therapy follows the criteria published by the International Society for Cellular Therapy**1**  Supplementary Data 1–13
Genes (18): ALDOA, AMELX, ATF3, CCL2, CENPV, CRYAB, EDEM2, FABP3, FGF8, MMP3, MSH5, NSL1, PRKG2, PSMB6, SIX3, TLN1, YWHAH, ZNF385A

Column: 41467_2023_39958_MOESM4_ESM.xlsx-Supplementary_Data_3-Unnamed_56
Caption: clinical research and therapy follows the criteria published by the International Society for Cellular Therapy**1**  Supplementary Data 1–13
Genes (19): CCNB1, CENPX, CHMP2B, COL1A2, DHRS7B, DKC1, DLD, DST, GDF2, MSH6, MYL7, NOCT, PSMA5, SIRT2, SNAI2, SULF2, TIAM1, UGGT2, WFS1

Column: 41467_2023_39958_MOESM4_ESM.xlsx-Supplementary_Data_3-Unnamed_57
Caption: clinical research and therapy follows the criteria published by the International Society for Cellular Therapy**1**  Supplementary Data 1–13
Genes (18): CDK2, CLIP3, DDX3X, DLAT, EIF4EBP1, ERCC2, GREM1, HPS5, ITGB5, MUTYH, PLOD2, RPS27A, SELENOS, SMARCD3, TPX2, TWSG1, XBP1, YWHAG

Column: 41467_2023_39958_MOESM4_ESM.xlsx-Supplementary_Data_3-Unnamed_58
Caption: clinical research and therapy follows the criteria published by the International Society for Cellular Therapy**1**  Supplementary Data 1–13
Genes (19): ADAMTS3, ALDOB, CHRNA1, EGR1, EIF4A1, ERCC3, FBXO5, FCGR1A, GATA2, GDF10, NBN, PDS5B, PTH, RABGGTA, SFN, SMO, UGGT1, YWHAE, ZBTB17

Column: 41467_2023_39958_MOESM4_ESM.xlsx-Supplementary_Data_3-Unnamed_59
Caption: clinical research and therapy follows the criteria published by the International Society for Cellular Therapy**1**  Supplementary Data 1–13
Genes (19): AKAP8L, CCDC47, CCNE1, COL26A1, CUL9, EIF2S1, ERCC6, FOSB, G6PC2, GATA3, NHEJ1, PRKCB, PTHLH, SMURF2, SND1, SOX10, SSPN, SYVN1, TIRAP
